Paper: PMC10141207
Gene lists read by software from the paper's tables and supplementary files (Rummagene). Names were converted to human gene symbols, whatever the organism studied; row order is not kept.

Column: micromachines-14-00749.pdf-1-RAC2
Genes (8): CCR2, CRKL, HBG2, CD99, CD69, HBB, HBG1, RPL36AL

Column: micromachines-14-00749.pdf-2-YWHAG
Genes (10): GZMH, S100A4, EFHD2, YBX3, LASP1, RNF149, MYADM, PCBP1, KLF13, FGFBP2

Column: micromachines-14-00749.pdf-2-HBB
Genes (11): CD99, CRKL, CD69, NAMPT, HBG1, CCR2, CCDC59, HBG2, RPL36AL, DDIT4, NFKBIZ

Column: micromachines-14-00749.pdf-4-Selected_Feature
Genes (32): CHSY1, RAC2, YBX3, EIF3E, YWHAB, CD99, HBG2, PSAP, CCDC59, HBB, CORO1A, SNRPA1, NCOA4, YBX1, SLC25A39, ITGAM, NAE1, HLA-DRB1, KLF13, EIF4G1, ICAM3, KLF2, PCBP1, METTL5, MYADM, LASP1, RNF149, RGS2, RHOA, RPL36AL, NKG7, C5AR1
